Source: Rummagene, which extracts columns of genes from supplementary tables. Genes are given as human symbols even where the study used another organism, and not in the table's order.

Genes (2197): PLXNA4, TSC22D2, SCAF1, SNRPB2, TIMELESS, GRWD1, H1-0, EPB41L5, CORO2A, DNM1, VDAC1, NDUFAF7, CRABP1, MBD2, CTNND1, PRKAA1, PDK3, DDX27, ATRN, EXOSC3, CCDC50, ACADM, TMEM87A, MRPS28, HDAC2, BGN, ALB, PSMC6, RPL11, CYSTM1, DDX52, PLXNA2, TMEM143, CREBBP, NEMF, RINT1, ALYREF, FLOT2, DDX47, TOMM40L, CETN2, RETREG3, NIPA1, EPHX1, PNKD, PLXDC2, TFCP2, DYNLL1, PIK3C3, RCOR2, PIEZO1, RPL13A, SP3, PELO, TMEM119, STRA6, SLC7A14, IGF2BP1, RELN, EIF3H, SPATS2L, SELENOF, CHD6, MOV10, MRRF, PIP4K2B, RPL36AL, UBP1, ARVCF, SAMHD1, RPS12, TKT, ACADSB, CHGA, EPCAM, GAL, C12orf75, ANXA6, AGPAT3, L1CAM, HS6ST1, UBE2T, GSDME, CLCN7, PBRM1, PAN3, ANLN, DAD1, POMT2, ABHD6, NUP37, POT1, WDR1, FAM114A2, CCDC86, EP400, TRIM65, ACBD3, HAUS3, PELP1, RPRD2, NAP1L1, DCUN1D3, IFT74, OGT, LAMP5, SPTBN2, KIF1B, G6PD, NAGK, LLGL2, HSPH1, ACAD10, AGL, H2AX, COX5B, HMGN2, NEU1, SF3A1, PIGW, ATP5PB, PPHLN1, HLA-C, RUNX1T1, GNB1, KIF26B, CKS2, MAN2A1, URI1, MTR, SLC6A14, WDR36, NCAPG, COA3, PSMF1, TMEM38B, SARAF, RBM3, TAX1BP3, SCARF2, PGRMC1, CMTM4, QSOX2, POLG2, FAM193A, GPM6B, FAM177A1, LANCL1, NRP1, P4HTM, ALMS1, DCP1B, ILK, FNBP1, TRMT1, ZCCHC10, ENTR1, CHID1, NUDT9, CKS1B, SMIM19, ILF3, TUBG1, RIMS2, PFDN4, THNSL1, ARFGEF1, MYDGF, HEATR5B, TMOD1, TUBA1A, ZDHHC17, HADHB, CAMSAP2, CKB, UQCC4, MRPL27, POLR2A, NENF, METTL9, PDHA1, USP15, TMEM126A, SLC39A14, STK26, TMEM123, HNRNPR, MACF1, DAAM2, SSR4, AFP, MTPN, PPME1, CFL2, RNF20, PSMD8, KNL1, CIAO2B, THOC1, BRK1, BCLAF1, RFX7, ATP6V1C1, SERINC1, CLIC3, POMK, FSD1, METTL3, TET2, NUCLEOLIN, PIGK, FAT2, EHD2, MRGBP, METTL15, NTHL1, S100A11, MRPL13, RAC2, BRPF3, ZC3HAV1L, CNTNAP5, RBM8A, MARCHF5, CLCN3, DYNC1I2, RPUSD3, ALG9, TMED9, TCP1, LYRM7, ARL6IP6, DNAJA2, CHD7, SLC25A6, RABGAP1L, MOSPD2, SLC35B2, LSAMP, CEP152, CKAP5, RPL23A, TMX2, TMEM11, DHX9, AKR1C2, TEFM, GSTM2, KRT8, ZMYM1, SRSF6, ISCA1, PCYOX1L, COIL, RPL8, SLTM, RPF1, GSPT1, SMG5, POMT1, GABRA1, MRPL43, THRAP3, PUSL1, SPINT2, PDE4DIP, DDC, ZCCHC17, MEAK7, DNAAF5, SYNJ2BP, CHKA, QRSL1, MRPL58, CELSR2, THYN1, RPL5, HADH, AP1AR, CENPV, APC, STARD7, MSI2, TBCE, GLB1L2, DCXR, GNE, LRCH4, EPPK1, CA2, ICA1, SSR3, GATAD2A, RPL23, XRCC6, VPS13A, MRPL32, PPIE, RPS27A, WASL, GPI, RBBP4, AHCY, STRAP, GRID1, LIN28B, MTG2, FASN, TRMT6, EGLN1, PIGQ, ADCY9, MICOS13, SRSF4, GCDH, NFYB, REXO2, C6orf120, MCRS1, YARS2, GFM2, LTAP1, PRUNE1, RPA3, GTF2IRD1, MYD88, RCL1, HNRNPA0, SPECC1L, PPP6R2, RAMAC, STAT1, EIF5, MAP1B, RNF17, YWHAZ, RPS26, STX6, PSMB3, ZCCHC8, CISD2, HSPB1, SORCS1, TRIM26, GLOD4, UBE3A, ACE, ARMC6, PKP4, SLC35F6, ARFGAP2, COX14, TTR, CCDC167, ILKAP, NHERF1, IRF2BPL, MTNAP1, TFRC, SFSWAP, SOAT1, ADNP2, INO80C, MPRIP, TCF25, BET1L, CRABP2, RFC2, ACOT1, TXNDC5, RLF, SNAPIN, MACO1, CCDC9, SPTLC1, RTF2, SYNCRIP, STX8, TRIAP1, PHF8, HADHA, CNNM3, CNTFR, EXOSC8, H1-5, NT5C3A, TXNRD2, SLX9, TASOR, RANBP9, ATAD1, SLC4A8, NOMO1, SMAD2, COQ6, SPATA12, NEURL4, PRSS12, SLIRP, FKBP15, DIPK2A, NOL11, CHCHD4, WDR12, DIMT1, POLR2C, EMD, EBAG9, CHST12, CDK5RAP3, MAP2, PTPN9, DHCR24, TFAM, GPAM, RPL18A, INTS7, ZC3H18, UTP11, HLA-A, MTFP1, PSME2, GSR, EIF4H, MIA2, SNAP25, FSAF1, GORASP2, PRDM2, TNRC6A, RIOK1, PA2G4, NHEJ1, IKBIP, POTEI, DNAJC5, BLVRB, NTMT1, PSMA5, ALDH1L2, PTBP2, SCD5, PHB1, GCA, GSTP1, TRIM3, VIM, LARP1, ENDOD1, TH, DDX42, GSK3A, SLC18A3, ANKIB1, CHCHD3, PRMT7, NUDCD2, RPS16, CTHRC1, GCSH, ZDHHC7, BRI3BP, MTDH, KAT2A, LRRIQ1, PABPC4, NUMA1, MTOR, ORC3, VAPB, CAMLG, MAT2A, NOC3L, NELFA, MLPH, CBX8, ITGA6, SAMD1, TBX2, CYP20A1, COASY, ACAD8, ENDOG, PSMA4, CLCN5, IGSF3, FH, CIZ1, LAMTOR3, HECTD4, KIF23, CPNE1, IMPDH1, PGM1, PRRC2C, REEP5, IQCJ-SCHIP1, SANBR, THUMPD3, GBF1, ATP1B1, CTU1, USE1, BLVRA, POLDIP3, KIF15, NIF3L1, STX1A, CTSB, AKR1C3, ICE1, ARHGEF1, DDX1, NUP205, CHEK1, H2BC13, DNA2, DCX, LDLR, PURB, PDIA4, COL22A1, PSMD1, MRPS15, NNT, CD276, MTERF4, EHD3, UBAP2, MKI67, RABEP2, DBN1, RAP2C, RPS6KA3, CCT5, FADS1, CCDC150, CHMP5, KANSL3, GBE1, TP53BP1, RBM15B, TRIM56, POR, BORCS7, QNG1, MARS2, MIX23, SRC, PDIA5, CWC22, ATPAF2, MLF2, CAPZA2, NSL1, SCYL2, MAP4K3, ECHDC1, DUSP3, SLC25A13, TSLIG3A, NFAT5, CABIN1, ZNF8, ALDH16A1, MPG, MMP1, ATL3, ADSS2, KMT5C, CS, APBA2, BROX, IL6ST, MAPK8IP3, RPS15, WDR89, PTRHD1, BCAS2, LCLAT1, CSTA, BRD4, TP53, CPNE4, GON4L, AKR1B1, LIFR, COLGALT1, TIMMDC1, IDH3G, API5, ATAD2B, NDUFB7, MRTFB, PIGS, EEF1B2, DBNL, UQCC5, PSMD11, PDIA3, HNRNPH3, AP3S1, NBAS, SGTB, CIAO1, NUP50, C1orf198, MRPL40, PAK1IP1, DDI2, ABI2, ATP1B3, YTHDC2, CAPRIN1, HPS3, PODXL2, MRPS9, TEX2, AK2, PPOX, AFDN, DDRGK1, CHAF1B, GNG2, PON2, CHERP, RRBP1, RALGAPA1, MGRN1, PDPR, GOSR1, TMEM222, LYPLA1, LSM14B, TOM1L2, DDX3X, CAAP1, GET3, MRPL54, AGR3, DSN1, MICAL3, G3BP1, VPS50, PSMD9, PSMD4, PCMT1, ARAP3, GLE1, P3H3, PDZRN3, IDH3A, NAA10, C2CD2L, COLEC11, WDR81, AKAP13, IMMT, VTN, DNAJC19, GEMIN8, ASF1A, RBMS3, ARL6IP4, CCT6A, CEP97, BLOC1S1, RABGGTA, PCID2, NAT14, CPNE3, ATP5PD, ARMC1, CD46, ZNF318, PPP1R8, GPC2, TUBB4B, RAP1GDS1, C1orf21, PDRG1, FAM3C, GOLGA4, NELFCD, NFYC, TOR1A, EIF4A3, SNRNP40, RAB27A, VBP1, IGBP1, TUBB, TUBB6, CDC27, ZFHX3, CCNA2, DLGAP4, VLDLR, ZNF397, PDE2A, CARM1, SNX7, CHMP2B, EMC10, VPS53, CST3, HAX1, MAP6, SAMM50, TIMM44, HAUS1, EIF2B2, PPID, SLC6A2, TRIM24, SLC26A2, SH3GLB1, BRWD1, HNRNPD, GGA2, AP3B2, RPS4X, UBE2N, USO1, AHDC1, RPL21, PARP16, PFN1, CHAMP1, UGT3A2, CADM2, PPIF, SH3GL1, EIF4A2, RUNDC3A, ARFGAP3, SF3A2, THEM6, SCO2, SMC4, RPL9, DSTN, MIPEP, SEC62, DECR1, TSN, RPL4, WDR75, TCERG1, SCCPDH, ZNF326, POLA1, CRIP1, SCAMP3, SERF2, STRIP1, CXADR, PCM1, RBM45, RNF168, PTPN13, RPL27, DRG1, SYTL2, CEP128, CLCN6, PRKAR1A, RPL10, PHPT1, MLLT10, KIF1A, BMERB1, ATP6V1A, PDSS1, PINX1, TECR, LANCL2, ARHGDIA, LEO1, JMJD6, LRPPRC, RCN2, DROSHA, COL4A3, SEC22A, NPR2, ST13, HDHD3, MMGT1, COX4I1, GINS4, HINT3, USP33, CKAP4, ACSL1, KTN1, RALY, PMS2, NDUFAF1, CPPED1, FRMD8, ZC3H4, LMAN1, CSRP2, NGRN, MIB1, ZNF451, CTDSP1, PPA1, HSPA9, ELF2, GRPEL2, ALG10, TTC28, HEXIM1, GFUS, RRAS2, CERS2, INTS1, SSB, ATP5MC1, NUP210, GRK6, MMP2, RPL14, BAALC, RHOT2, FXR1, PLPBP, CAMSAP1, NME6, ELOB, B3GALT6, LUZP1, COL21A1, KCTD10, PRSS8, CERS1, NPAT, MPP2, CCZ1, GOLM1, EZH2, STMN1, DDOST, MAK16, ZBTB7A, GNPTAB, STARD10, NDUFB8, SLC10A4, HSCB, CNOT7, SLC2A1, ANXA4, MTHFD1L, GSE1, NUP107, THOP1, SAP18, KIDINS220, ERLIN1, CAB39, PPP1R18, PRRC2A, FTO, MRPL39, DTYMK, CORO1B, PI4K2B, COL6A2, PPIA, C2orf69, EIF2B1, SUMF2, ZFR, RDH14, NIFK, TMA16, PANX1, ZNHIT6, MYOM1, MNT, SUZ12, MAPT, SYAP1, COX19, ZC3H13, NSUN4, EWSR1, ANKHD1, PMVK, GSTZ1, CCDC51, SYMPK, SNX27, INPP5K, ARPC2, OXNAD1, EEF1D, POLR1F, SNX13, PRPSAP2, CARS2, SLC27A4, SUPT16H, AP1S1, RNF169, PCDH17, MYO6, GSPT2, NDUFB1, PIGU, PLPPR5, DYNC1LI1, SPCS2, EIF3M, FLVCR1, ARHGEF17, CDK5RAP1, FAF2, ITPKA, ERP29, CUL4B, SMARCD2, COTL1, STIM1, NAT10, PLXNA1, DYNLRB1, CEP170, PTCD3, OGDHL, WDR26, NELFB, TENT4B, DCPH1, GEMIN6, MAGED1, NECAP1, UIMC1, ALG5, VPS45, GPD2, BTN2A1, CTNND2, TRAP1, CDK12, SMC5, BOLA1, ARFGAP1, EIF2S2, SLC30A6, ZHX1, PANK2, ACOT9, HID1, PABPC1, NCOR2, SGSH, LSS, SRSF3, SCAMP2, PRDX3, GFER, COQ3, IGF2R, PIGX, ITCH, TAOK2, PSAP, SYNM, LRP11, UNC5B, EDC4, CARMIL1, BCKDHA, POLR1C, HMGCS1, TBC1D4, LGALS3, PNPLA6, SDE2, UFSP2, UBA5, DIXDC1, ANXA1, SLC6A15, TRMU, LEMD3, TMEM209, JAM2, SMARCB1, CCDC12, GSK3B, MRPL50, UBTF, SHD, PIGM, PLEKHO1, CHIC2, B4GALNT1, CYB5A, SELENOS, SPEN, RNPS1, NSDHL, SDHB, NPY, OSBPL6, CACNA2D2, RSBN1, FLNA, SNIP1, SYNGR1, RAB31, SBNO1, PHC2, VAMP8, KRT19, ENSA, NTM, SMNDC1, EXOSC4, CD44, GNA13, LIN7C, ZNF706, CAMKK1, EPN2, FMNL1, FXN, USP37, RBM14, UBAP1, MRPL41, EXOSC2, PUM1, RBM14-RBM4, CIAO2A, TIMM8A, ACIN1, LYRM1, GPATCH8, TRA2A, OPA1, TBC1D31, DPM1, PRCC, ME2, IDH2, FKBP11, SLC39A8, GRK2, SCFD2, MVP, SCO1, GNPNAT1, WDR74, GADD45GIP1, ITGA1, CENPQ, MRPL47, EIF6, HIBADH, PRKAR2B, MRPL20, GOLT1B, HNRNPF, ATOX1, EIF2S1, FAM171B, MARK3, GLRX3, PPIB, MAN1B1, TCEA1, BPTF, RFC4, TCHH, SNF8, RTN3, MBD3, SDF2L1, FTSJ1, MRPL4, APOO, MRPS22, MRPS26, UROD, TBC1D7, HLA-DOB, PPP6R1, PDIA6, RPS10, FANCA, QSER1, GNPDA1, RBBP5, CHGB, POLD3, CALML5, ARPC3, PPP3CA, BOP1, AGO2, POLR3D, EHD4, RAB3GAP1, FER, SAR1B, CUL4A, PDZD8, POFUT1, P4HB, PLP2, TMUB1, RPL35A, STIM2, HBA2, CLK3, TMEM131, RANGAP1, NEDD1, MRPL22, YEATS4, PAPSS1, TACC2, ST20-MTHFS, VPS51, ABHD17C, BICRA, WIZ, ZBTB1, MBOAT7, SRP19, BET1, HSD17B12, JUP, TOR1B, BCAP29, CLN3, UBXN7, ALKBH2, RAB1A, SENP5, LPCAT1, COA7, BUD13, KLF13, UCKL1, INCENP, DPF2, THAP12, ELAVL4, TCF20, MED12, CBX1, AKAP5, COA4, BICD2, GNAI1, VAMP2, TXNDC15, PRNP, NLN, ITPK1, AIP, KRT18, PPP1R14B, STX5, ZNF462, SNRPA, EXOC7, RNH1, GTPBP6, EPB41L1, MELK, RPAP1, GIGYF1, CALR, KIF4A, MRPS14, GPALPP1, TMED2, DIAPH3, PTGES2, METTL17, CCNB1, NDUFS7, PHOX2B, PLEKHG3, TBC1D20, RAB30, MYO9B, KDM2B, RNF2, ZNF536, TUBB3, ADGRB3, NOP10, BUD31, PRKCD, GALNT2, IST1, SYNPO2, SMAP2, KIF20A, RHBDD1, SYNPO, CLASRP, CTNNA2, CAPN1, TOLLIP, STAG1, SCPEP1, SYT1, APH1A, DPP3, LDHA, GLMN, DNAJC16, CDKN2AIP, OTULIN, ETNK1, COG5, FXYD6, POLR2D, C1orf35, SYNRG, TMEM214, MFN2, PFAS, VAPA, EFNA1, MED16, NDUFS8, CLPX, RAB4A, PIEZO2, RPS9, MTCH1, ZW10, ING1, RO60, KPNB1, CAMKV, ELOA, SLC1A5, SLC35G2, SLC30A7, IDE, EIF4E, ATM, SLC4A2, ZFYVE9, LRPAP1, AACS, SCYL1, NIPSNAP1, SSU72, POLR2G, ATG13, BECN1, PPP2R1A, SEC61A1, ECSIT, GYS1, CCNB2, CENPN, ASNS, PRRC2B, TTC5, NUP155, MRPL42, TFB2M, NDUFV1, CRYZL1, PSMD13, KATNB1, AFG2B, ITGA2, PYCARD, MTRES1, NUP85, MRPS24, TADA3, NDUFC2, SH3BP4, XRN2, GANAB, DRAP1, MRPS11, RHEB, CLCC1, PRCP, MAP1A, BEND3, ABAT, HSD17B4, SNX1, PSMB4, MICU3, MTHFD2, RALBP1, MAP2K2, CHTF18, NAA35, TBCD, GLRX5, CMTR1, SMIM8, STXBP5, MOGS, C12orf43, AK1, SLC38A12, FADS2, SSR1, EPC1, CMBL, CIRBP, ATP5F1D, BAG2, ARHGEF26, UBAC1, PALD1, SQSTM1, NRCAM, SEC63, ZNF622, MAPK1, MESD, NAA15, ZNF384, MCCC2, NDUFA12, EMG1, DHX33, MXRA7, ZBTB34, TNRC6B, SLC25A12, PKM, PACSIN2, CDC40, CDC123, TSG101, RFTN1, SGO2, LLPH, ZNF629, PHLDB1, KIF2A, PPP2R5C, PPP4R3A, DARS2, BCLAF3, ERGIC2, NAA38, EIF4EBP2, ASPNAT, NDUFAF4, TOGARAM2, GFPT1, PHF14, ACADVL, PNPLA2, RAB5B, MCC, MICU1, IMPDH2, WTAP, NSG2, MRPS17, METAP2, PDS5B, SULT2B1, HMMR, ITGB5, NUFIP2, CHD3, LZTS1, ATAD5, PAPSS2, ASS1, CORO1C, WDR13, NDUFAF5, MRPS7, MON2, LIMD2, TTC4, PNP, SNAP29, DUS2, RBM7, ATP6V1E1, ZNF512B, NOL12, CRYZ, SMPD4, ARHGEF18, ACTG1, VPS29, ASIC1, TMED4, IL13RA2, SNX6, PGRMC2, VRK1, RBM15, LMBRD1, GNAI2, CSRP1, TCOF1, HNRNPA1, BCL2L1, SLC9A6, UBN1, RRM1, ZNF644, TRIP13, TCF4, HSD17B7, KHDRBS3, IPO7, HNRNPC, TWF2, MT-CO2, WASF2, VCAN, SCARA3, NCEH1, HARS2, C12orf57, WNK1, ACAD11, ATP5ME, PPA2, EIF3J, NCKAP1, NDUFB5, UQCR10, HSDL2, PREB, GLS, VEZF1, TRNAU1AP, MTFR1L, STT3B, MAN1A1, GK, ACTL6A, ADIPOR1, NAPA, ESF1, P4HA1, TRUB2, TCF3, ZNF3, VPS72, POGK, MDP1, CLPB, INO80, ARFIP2, DBT, MTFMT, PNISR, LSM7, SYP, TFEB, PLIN2, ABCB8, GLCE, PCBD2, PRKD3, RHOG, ITM2C, CCT2, TFAP2B, APEH, ECT2, HERC2, SUGCT, MAPRE2, RAB8A, C6orf47, SPTA1, DUSP6, PRMT1, HTRA2, CEP85, NT5C, GABRB3, LARP4B, SRSF5, PKMYT1, SETD2, DDR2, CENPH, ELMOD2, WDR5, LPCAT4, ATRX, ATP8A1, ZNF592, LMAN2L, CALU, MCM10, EFHD2, BRD2, C15orf40, TACSTD2, CDK9, BCAR1, GPX4, PGAP1, ANAPC5, GEMIN5, PMS1, IGF1R, TST, APOB, TRAFD1, UMPS, GPX1, SPRED2, ACTR8, LGALS3BP, NUP62, RPS3, RPAP3, SURF1, FKBP14, CNST, ZC3H7B, SRSF12, ABCF1, GET4, ATXN3, EIF3D, CEP78, TENM4, ADK, TBK1, SMG6, USP7, GPD1L, TARBP2, CDK2, CRYGD, RBBP7, TRMT61A, ATRIP, DHX35, STX2, ALAD, STK4, CTNNBL1, SLC11A2, SYNE3, MAP7, DYNC1LI2, RAB26, RPS5, L3MBTL2, RYBP, GRN, NCR3LG1, TRABD, FLNB, PJA2, TMEM115, TRAF2, A2M, CPT1A, DHTKD1, SOS1, CDCA8, TRUB1, DDX49, EHMT1, KLHL7, ZNF687, RPS6KB1, PCNP, KIF5B, EIF3B, TBC1D30, VIRMA, SKA2, GDPD3, UBE2D2, CAV1, BSG, MECR, ABCC1, RAB35, SPATS2, NES, TAMM41, NOLC1, DCBLD1, TTC19, HNRNPH1, MRTO4, ARL8A, CIP2A, NSMCE2, UCHL1, YY1, PCDHB16, DPYSL4, UGDH, ABHD10, TSC2, CCP110, JAM3, PPIL3, NUP54, KMT2C, GRPEL1, TOMM40, TANC2, SYVN1, SLU7, KRT26, MARCKSL1, DOHH, RPL10A, TXN, UBE2L3, MGAT1, HCFC1, RAB11FIP1, COPS3, ACBD5, H2AZ2, RASA3, NICOL1, TMEM51, RALGAPB, APP, TDP2, AHCYL1, ATXN2, CCDC85C, CNNM2, QKI, YBX1, CYB5R1, NDUFB4, MRPL12, MIOS, GDI1, PSAT1, GATD3, PCDH1, NOMO2, EXOSC7, XRN1, SCN3B, CNTNAP1, PITPNB, SLC25A24, DPP6, NUP58, APLP2, NDUFB10, AGTRAP, STRBP, PHB2, PALM2AKAP2, SELENOT, SRCAP, APOOL, PPP1R9A, FLAD1, SERPINH1, MUC1, PPP2R5E, NCAPH2, DHODH, PCYT2, UQCC1, PPP1CB, SLC29A1, CENPB, NMNAT2, PDE4B, PDIA2, PSMA1, HDHD5, TOP1, PPAN, EAPP, SEL1L, SDF4, ENGASE, RAB10, UNC119B, AASS, HSDL1, CASK, NF2, RPRD1B, NCOR1, PMPCA, TRAPPC3, REPS1, DNAJB6, DCAF7, SRP72, TOMM20, CDCA3, ANKLE2, LAMTOR1, SF3B4, GFRA1, PLS1, LRIG3, ZNF106, VTI1B, GRAMD1A, PRMT5, NOPCHAP1, AP2S1, RSAD1, LNPK, STMN2, ANXA3, YBX3, ARMH3, EXOSC5, DISP2, ZFHX4, NAA40, C5orf24, NUP35, FDPS, RPL15, XPNPEP3, ANK3, HEBP2, C1QBP, DHX29, PXN, CUTA, CD2BP2, STT3A, GLYR1, HSD17B11, MRPL37, ATG3, TOR1AIP1, PHRF1, FOSL2, NIP7, CETN3, ALDH9A1, PSMD7, MTERF3, YJU2, GSN, EPHB3, COX16, DDX6, ERLIN2, PISD, PTPMT1, CLINT1, PUM3, BOLA2B, CHMP4A, LONP1, ARL13B, ZNF579, NPEPL1, APLP1, CLIC1, CNOT6, DDX51, ALDH3A2, WDR18, USP39, KLC1, RCOR3, ARHGAP21, ENAH, PEX14, CYB5B, LINS1, ITGB3BP, SINHCAF, ANAPC10, RTN4, POLR3K, KLHL9, NAALAD2, RAB9A, ATP2B2, PCLO, RAF1, RAB7A, TMX3, GBA1, TMEM108, BRD3, EIF2B5, CAPN15, MTPAP, NFU1, TATDN1, CDK19, ISCA2, MRPS25, KCTD5, CPSF7, RPL30, CPNE8, IFI27L2, RAB39A, KLC2, ELMO2, SYT11, MYH14, MRPS23, PBX2, KHDRBS1, CELF4, PRTFDC1, CD47, ARID3A, TMTC3, ZNF185, NDUFAB1, HECTD1, VEZT, ASH1L, CHST3, DCP2, XPO4, BICD1, TXNL4A, USP10, CERS6, SYN1, MYG1, RETREG2, GID8, EMC4, LMO7, GDAP1L1, PCK2, PQBP1, NSMCE4A, GOLGA1, HAUS5, CLU, SFN, HEATR5A, NOAZFP, ABCD2, OAT, SUCLG2, EZR, KRT73, SARM1, PCDH7, CMSS1, TIAL1, DNAJC30, UFL1, TAPT1, FARP1, UBXN4, NPM1, DERL2, HMBOX1, MADD, RBFA, TRAF5, PNPLA8, CSTF2T, LRRC41, GNAQ, SEC16A, YTHDF2, KCMF1, KRT35, ANK2, MRE11, TAOK1, GALNT13, MRPL19, LAMP1, WDR41, IVD, SWAP70, C1orf50, MRPL55, ATF6, PSMG1, CNPY3, MRPS34, SMPD3, CEP250, EMC8, HMGB2, CTR9, WDR48, PPWD1, DGCR8, POLR1B, NOL4L, LONP2, PSMC4, TERF2, PRPH, SLC38A10, S100A13, SPAST, GLIPR2, NRF1, NUSAP1, RAPGEF6, SIRT6, ARHGAP5, DIDO1, PUM2, NUB1, DNAJC21, GNAZ, TSPAN7, AP2A1, PHYHIPL, PITRM1, SSH1, ALG1, ADRM1, LRP8, NFASC, SIPA1L1, CMIP, NDUFS1, CBFA2T2, SSRP1, TJP2, KPNA3, MAP1S, CLPTM1, LIMCH1, FYTTD1, STAM2, BPHL, WDR62, CLGN, TSPAN8, SLC16A7, NCDN, CDK11A, MTCL3, RPA1, ATL1, KYNU, THSD7A, DLG1, CROCC, PRKAB2, ARHGEF10, ERO1A, FBXL20, KIF5C, ESD, AMFR, SPIRE1, FNDC3A, JAK1, BCAM, ADAM17, SYNE1, MCM3AP, TFPT, DUS1L, APOA5, DCTN3, SNRPG, SGPL1, CEBPB, DDX55, CDH10, WDR82, RFC3, WDFY1, DAP3, TOR3A, NUDT1, CPOX, HS1BP3, RTEL1, SGF29, PPIH, KIAA0319L, HEATR1, GPRIN1, PDP1, COX18, DNAJC1, OSBPL1A, ADCY3, RELL1, RRS1, NXT1, NDUFS6, GOLGA7, DNAJA1, LAP3, MBOAT2, STRN3, UBA6, ACSL4, SNAP23, ISY1, SCAPER, RBFOX2, RBM39, TES, SORL1, SMG1, BRIX1, PPM1B, TMEM165, ARIH1, BRD1, LYRM4, CNBP, ATP6V1D, UBE2Q1, STARD3NL, ARL6IP5, PRAF2, TMEM245, LUC7L, HNRNPCL1, EDEM3, RAB11A, FIP1L1, ADCYAP1R1, RECQL5, SLC20A2, EIF3K, LRRC8C, CDC42EP4, TMEM192, KIF26A, SUPT7L, CSTF3, ADGRL1, AIMP2, SLC16A1, WDCP, L2HGDH, OCIAD1, ETF1, TFG, USP54, ATXN2L, REXO1, SPG7, SULT1A1, FASTKD4, SRPRA, MRPL14, GTF2H1, NIT2, CRAT, OXCT1, MAP2K1, COMT, LSM2, ACTN4, MED1, SMARCC1, YPEL5, PLEKHA5, PALM3, RBMX2, ICAM2, TMSB4X, ATP5F1C, RAP2A, SNX3, RBX1, NIPSNAP3A, AIF1L, CSNK2A2, RPS11, NEFH, WIPF2, TERF1, CCNYL1, TMED8, MCM6, HNRNPA2B1, COMMD9, EXOC3, GZF1, RAB3A, PTBP1, NSG1, NOC2L, SRP14, NDUFA1, PCF11, ACTN1, TEX264, NCAPD2, CNOT12, CAPN2, NAV1, STXBP1, CPT2, ARCN1, SCAI, FYN, CCNT1, ADAMTS4, DHRS7B, HAND1, ATP11A, ADAM10, APPL1, MGME1, CBX3, FADD, RPLP0, MED28, RHOA, MAGED2, TUBA4A, WWC2, MYCBP, CYB5R3, PTK7, CAPG, NSD2, ZRANB2, UPF3B, GNPAT, TMPO, RABGAP1, STK39, ODF2, NDUFA13, ZNF800, SDC2, NDUFB3, CLEC3B, TRAF4, SLC7A5, FEN1, GULP1, LRCH2, POLR2B, NUP42, ELAVL1, NFIB, ARG2, TIMM29, DMXL2, PPP3CB, AADAT, ATCAY, HAND2, ACAT1, CLSTN1, UBE2O, FBXO45, HNRNPUL1, CHLSN, KCNQ5, SLC39A6, GPATCH1, AHNAK, PTPRS, CNTROB, NCAPG2, PFKL, PLOD1, ATP2A2, PTCD1, NAPRT, ATP2A3, P3H4, SON
Column: mmc2.xlsx-Blad1-Unnamed_2

Genes (312): ELMO2, TUBA4A, SNRPA, PEX14, MAP6, DHX33, MRPL42, PPAN, PCDH7, STAT1, MIX23, EIF2S2, SNIP1, LSM7, ABCC1, GRN, NIP7, ZCCHC17, KIF5C, ATP2A3, KIF20A, PRMT5, CARM1, YARS2, ALKBH2, EPB41L1, SLC6A15, GRPEL1, RETREG2, GINS4, TRIM3, NRP1, TRAP1, L2HGDH, POLA1, FYN, REXO2, GRWD1, CLPB, KIAA0319L, NPM1, NAGK, NDUFAB1, PDSS1, CELSR2, MMP1, WDR5, TP53, KIDINS220, NAT10, NPY, KYNU, CSTA, MACF1, ARMC6, IMPDH2, MELK, SLC16A1, NSMCE4A, VPS50, PLXNA4, LMAN1, SUPT16H, PXN, LIFR, FLAD1, GSN, STMN1, NRCAM, NHEJ1, IPO7, SDF4, PRPH, XRN2, ATP8A1, GADD45GIP1, GEMIN6, NUP155, COL21A1, L1CAM, EXOSC3, MAP1A, CHGB, MARCKSL1, BOP1, CS, TRIP13, TST, MRE11, HMGN2, LGALS3, TMEM51, GDAP1L1, PALM3, PSAP, UFSP2, WDCP, PPID, TOMM20, SPATA12, NIFK, EXOSC7, SLC25A6, HNRNPD, CIP2A, QSOX2, STMN2, PPIF, CDK2, MED28, ANK3, FLOT2, RRS1, PCDH17, CLCN6, IDH2, CENPH, SCFD2, RFC4, IGF2BP1, DIAPH3, CCNA2, THSD7A, SMARCC1, TATDN1, CAPN1, OGT, NOPCHAP1, H2BC13, RRAS2, PDIA5, ANXA4, PSAT1, DDX55, NUSAP1, RPS9, EIF4E, GULP1, PIGK, TOMM40, BCAP29, CDK9, PRKCD, ACTL6A, KRT19, SMC4, ZNF800, TRIAP1, DNAJC16, LRPPRC, NHERF1, MON2, CLSTN1, ANXA1, ATP6V1C1, RPS5, WASF2, POLR1B, JAM3, UMPS, MAPT, ZFHX4, JUP, CLEC3B, HBA2, SYNGR1, PRDM2, MRPL12, RUNX1T1, NFIB, RFC3, KLF13, USP7, PDIA6, SLC29A1, HLA-A, AFG2B, HLA-C, HSPB1, PAPSS2, ZNF536, JAK1, PUM3, CRAT, APOO, CCNB2, MAP7, AHDC1, NCOR1, MRPS25, BRI3BP, CSRP1, EXOSC5, TMEM222, RFTN1, HMGB2, SLC30A6, CCDC51, CPNE1, XPNPEP3, TOM1L2, DDX1, GABRB3, ARVCF, GPM6B, PNPLA8, PDE4DIP, NTHL1, GLS, GNAZ, PHLDB1, VCAN, MICU3, WDR74, TUBB3, MGME1, LYRM4, NCAPD2, NUDT1, PPA2, SQSTM1, TBX2, NCAPG, AHCY, ATRIP, VAMP2, DNAJB6, DARS2, CADM2, GALNT13, CRYGD, ZFHX3, ELOA, TMEM126A, RABGAP1L, CCNB1, DLG1, ANKIB1, CLIC1, S100A13, CLU, VAMP8, PRTFDC1, TMSB4X, ARHGAP21, EPHB3, FKBP11, TFB2M, B3GALT6, A2M, SGF29, RPS4X, NAP1L1, AHNAK, TMEM192, COLEC11, ASPNAT, SNRPG, CLIC3, PARP16, FEN1, PRMT1, TUBA1A, MYO6, NOC3L, CAPG, ADGRB3, H1-5, GNPTAB, TEX2, CD44, JMJD6, PFAS, OGDHL, PJA2, NPEPL1, IL6ST, SYT11, MCM6, TUBB6, ASS1, RIMS2, AKR1C3, LMBRD1, SERINC1, TIMM44, CAMKV, THRAP3, HEATR1, WDR12, GSPT1, CKS2, SLC4A8, SNAP25, GCDH, MTHFD2, KIF15, ITGA6, STARD3NL, SLC9A6, RTN4, CDC42EP4, BICD1, EEF1B2, MRPL4, GEMIN5, STAM2, NUP37, MTHFD1L, ANXA3, MSI2, C6orf120
Column: mmc3.xlsx-Sheet1-hugo; mmc3.xlsx-Sheet1-SYMBOL; mmc3.xlsx-Preparing_table_for_MS-Unnamed_1
Caption: the majority of mitochondrial proteins are overexpressed in MYCN-amplified NB cells and tumors (Figure **S2**)  Table S2. Proteins Differently Expressed in BE(2)sh MYCN Cells in Response to Doxycycline Treatment (2 μg/mL) and Similarly Regulated at mRNA Level in the Kocak Patient Cohort, Related to Figure 1 and Figure S1Protein expression data from Figure S1 was compared to gene expression differences in the Kocak neuroblastoma patient dataset

Paper: PMC6889365 (part 2 of 2)
